Paper: PMC2850308
Gene lists read by software from the paper's tables and supplementary files (Rummagene). Names were converted to human gene symbols, whatever the organism studied; row order is not kept.

Column: pone.0010023.s003.xls-Table_S3_-_Heme_Coag_RA-Table_S3_-_Hematological_Function_and_Development_Genes_Coagulation_Cascade_Genes_Regulated_by_RA
Caption: tumor morphology pathway (Table S1), cardiovascular development (Table S2), and hematological and coagulation pathways (**Table S3**)  Hematological Function and Development Genes + Coagulation Cascade Genes Regulated by RA.(0.02 MB XLS)  Click here for additional data file
Genes (26): ADORA2A, BHLHE40, CFLAR, CP, CSRP2, FUT4, FXYD5, FZD1, HMGCS1, HMOX1, ITGB6, MAT2A, OLR1, PCGF2, PCYT1A, PDLIM7, RYBP, SELE, SELL, SLC29A1, SLC6A6, SNAP23, SSX2IP, STOM, TRIOBP, WNT5A

Column: pone.0010023.s001.xls-Table_S1_-_Tumor_Morph_Genes_RA-Table_S1_-_Tumor_Morphology_Genes_Regulated_by_RA
Caption: determined that the genes regulated by RA treatment belonged to the tumor morphology pathway (**Table S1**)  Tumor Morphology Genes Regulated by RA.(0.03 MB XLS)  Click here for additional data file
Genes (63): AURKA, BDKRB2, BIRC5, BRCA1, BUB1, CASP1, CAV1, CCL2, CCNA1, CCND1, CD44, CD47, CDC25B, CDK2, CDKN2B, CGA, CHEK2, CST3, CTSS, DAPK1, DNMT1, EGF, EGFR, ENG, ERBB3, ESR1, FGF1, FOS, FOXM1, GPX2, HIP1, HMMR, ID1, ID2, IGFBP2, IL12A, INHA, IRF1, ITGB6, KIF11, LOXL2, MCL1, MET, NDRG1, NRP1, ODC1, OLR1, PBX1, PDGFD, PEG10, PLAU, PLCE1, PLK1, PTGES, SAT1, SERPINE1, SLC25A1, SMAD3, STAT3, TIMP2, TNFSF10, TNS1, TPR

Column: pone.0010023.s002.xls-Table_S2_-_CVS_Genes_RA-Table_S2_-_Cardiovascular_Development_and_Function_Genes_Regulated_by_RA
Caption: regulated by RA treatment belonged to the tumor morphology pathway (Table S1), cardiovascular development (**Table S2**)  Cardiovascular Development and Function Genes Regulated by RA.(0.03 MB XLS)  Click here for additional data file
Genes (63): ANXA2, BDKRB1, BDKRB2, CAV1, CAV2, CCL2, CCND1, CD44, CDH5, CITED2, CRKL, CSF1R, CST3, CTSS, DLG1, EFNB2, EGF, ENG, EPAS1, EPHB4, ESR1, F11R, FGF1, FGFR3, FOLH1, FOXM1, FOXO1, GBP1, GRN, HMMR, HMOX1, HTATIP2, ID1, IGFBP3, IL12A, IL1RN, KLF2, KLF5, MED1, MET, MGP, MRTFB, NR2F2, NRP1, OLR1, PLAU, PLPP3, PTGES, QKI, RBPJ, SCARB1, SEMA3C, SERPINE1, SPRY4, TGFB2, TGFB3, TGFBR1, TGFBR2, TIMP2, TNFRSF12A, TNFSF10, VAV3, VLDLR
